Paper: PMC13527532
Gene lists read by software from the paper's tables and supplementary files (Rummagene). Names were converted to human gene symbols, whatever the organism studied; row order is not kept.

Column: CTM2-16-e70784-s003.xlsx-Table_s2-Supplementary_Table_S2_TCGA-STAD_Univariable_Cox_regression_analysis
Genes (319): TNXB, TUBB4A, KLF15, HBA2, SRMS, NAP1L5, BOC, AARD, SALL2, GINS4, KIAA1549L, MCM2, CD36, CHRM2, KIF15, RNASE2, GLP2R, GPX3, SOX17, BBC3, CH25H, S100A12, MEST, VCAN, GPRASP1, FXYD6, FNDC1, DUSP26, SSBP2, TAC3, NETO2, P4HA3, PDGFD, FOXH1, MATN3, ADAMTS15, P2RY14, CKS2, NICOL1, COPZ2, THY1, UBE2QL1, PKIA, ROR2, SPARCL1, C14orf132, PHYHIP, GFOD1, CDH11, FOLR2, KLF9, MTTP, C1QTNF7, CDC25A, CLDN9, SOX14, JAM2, PAMR1, RNF43, SMARCD3, FOSB, CLSPN, ITIH5, RDH8, TSPAN7, TMEM255A, UHRF1, TMEM100, GADD45B, BDH2, RGS2, MCC, BGN, GSN, TACR1, SIGLEC6, PRRT1, ADAMTS8, SYT13, RBP7, OGN, KHK, SLC12A7, LARP6, ASF1B, SLC17A9, PER1, PDE1B, HBA1, S100B, LMO3, SAPCD2, TRIM50, GREM2, POLR1G, C7, ARHGAP20, C11orf96, LOX, ZNF331, PBX4, CT83, ACKR1, MFAP5, DNASE1L3, MEIS1, PTGIS, RNF180, SYCN, LPAR1, EFS, GHR, PIM1, LAIR2, CXCL3, ANKRD53, TSC22D3, CADM3, DAAM2, MID2, PDE9A, PKNOX2, FBXL7, DYNC1I1, SYPL2, MAGEH1, CDCA2, SLC22A17, ID1, SETBP1, CDH19, LGI4, CDCA7, OSBPL1A, ECRG4, C6orf15, CDCA8, PCOLCE2, ADAMTSL1, NPR1, BEX4, ANKRD1, RTL5, FBLN1, CIDEC, KIF11, P2RY6, GAS1, APOA1, CYSLTR1, ABCA9, FAM81A, JAM3, CHL1, GFRA1, KIF24, DUSP1, COL1A2, POLQ, DHRS7, SELENBP1, ASPN, RTL8B, NUDT11, RAD54L, ZGRF1, TIMP1, SOX5, CGB5, LRRN4, ZFPM2, HEYL, SEMA5B, DDO, P3H2, MYB, TMTC1, ZNF662, NOX4, EPB41L3, TAFA4, CTHRC1, PRRX1, BEND5, TWNK, GABARAPL1, AKAP12, IER5L, XG, KIF18B, APOB, ASPA, APBB1, PMEPA1, NACAD, APOC1, BATF2, INA, MCEMP1, MAGEE1, GYPC, CTSG, SULT2A1, TUBB6, F5, ITGA8, MICU3, ATP1B2, TMEM26, ADTRP, COL8A1, ADAMTS1, SLC9A9, DDIAS, DCN, CRTAC1, CPE, ADAMTSL3, F13A1, ZNF367, COX7A1, ZFP36, FAM229B, MAP6, CLIP4, PARPBP, RCAN2, SRPX, COL3A1, MMRN1, ANGPT1, CTSF, GSTM2, SOX9, GALNT15, IBSP, ELOVL4, SPON1, KCNK3, SPARC, LYVE1, TCEAL7, STIL, CYBRD1, NDN, NPR3, CAND2, SFRP1, ABCA8, KIT, GNAI1, RECK, F2R, CNTN1, TFF2, MAP7D2, PLPPR4, CYTL1, MAF, THBD, BDKRB1, ESRRG, FEN1, CMA1, CPA3, SPC25, ARHGEF38, CHRDL1, UPK1B, RAB15, GSTM5, STMN2, PDGFRB, PDE2A, OLFML2B, CASQ2, SNRPN, GGTA1, ANOS1, TAFA5, ARMCX1, IGFBP6, AQP10, PDE7B, SERPINE1, GPM6B, ESCO2, RNASE1, COL21A1, STUM, FOXS1, SMIM10L2B, HBB, ERCC6L, CHSY3, SEMA6D, PTH1R, MSR1, PLA2G5, LMNB2, FNDC4, LMNB1, SNCG, KLHDC8A, PHYHD1, GAD1, RAI2, BRIP1, PLP1, C1QTNF2, ELL2, TIPE3, CNRIP1, CDO1, MAMDC2, GAMT, PTGER3, MKI67, SLIT2

Column: CTM2-16-e70784-s003.xlsx-Table_s3-Supplementary_Table_S3_List_of_genes_significantly_associated_with_overall_survival_P_0_05_identified_from_survival_analysis_in_the_TCGA-STAD_cohort
Genes (114): MRAP2, COPZ2, ANKRD18A, CCDC69, CELF2, AFF3, CCN4, MAGEE1, GBA3, BLVRB, PDZD4, SPART, TAGLN, TPBGL, PRKCB, TMTC1, TMEM37, TMEM8B, SEC61G, GTPBP4, SIX4, RNF122, ABLIM1, OAT, LIPF, CTSV, SLC4A11, SNRPN, NOX1, PER3, KCNA3, PPP1R12C, ANKRD61, SEMA4A, PNOC, TMEM71, ANOS1, KCNIP2, IL1RN, TEDC2, CCR8, PMP22, LGALS7B, C1QTNF4, CALB1, GDF15, TNIP3, CDO1, TSC22D3, VSIG1, CDHR3, LILRB4, MICB, BCAT1, NNAT, TMEM38A, TMEM252, ULBP2, ZSCAN18, MEI1, STARD9, TMEM236, ENTREP1, PSAT1, KIAA1614, INHBA, ENTPD3, ASCL2, SSC5D, MYH7B, CYP4F22, GGTA1, ZNF471, BPIFA2, MT1F, HNF1B, SEMA6D, FAXDC2, PAGE2, SPTSSB, LYPD2, SLC2A12, STAMBPL1, SLC7A8, TRMT6, LIPG, SPON2, LYVE1, SUCNR1, TNFRSF9, TAC3, ADH7, IQGAP3, ELOVL2, GPR20, ACSF2, MT1M, SERPINB11, RDH12, CDC6, NAALADL1, FMO2, RECK, SBK1, GALNT17, ALDH3B2, CSRP1, EMP3, ABCG2, CCL18, DLX6, AQP9, SLC25A42, DHRS11

Column: CTM2-16-e70784-s003.xlsx-Table_s5-Unnamed_1; CTM2-16-e70784-s003.xlsx-Table_s5-Unnamed_8
Genes (60): TIGIT, SLAMF7, TNFRSF9, BTN3A2, ENTPD1, CD40, ICAM1, IL13, BTN3A1, PRF1, GZMA, IL2RA, KIR2DL3, CXCL9, CXCL10, LAG3, IL2, ADORA2A, TNF, VEGFB, PDCD1, ICOSLG, IFNA1, TNFSF4, IFNA2, ITGB2, ICOS, VEGFA, CD274, HMGB1, CTLA4, ARG1, TNFRSF14, IL1A, VTCN1, CCL5, HAVCR2, VSIR, CD40LG, TGFB1, CX3CL1, IL10, TNFRSF18, BTLA, CD276, TLR4, IFNG, KIR2DL1, TNFSF9, IL4, TNFRSF4, EDNRB, SELP, CD27, IL12A, IL1B, IDO1, CD80, CD70, CD28

Column: CTM2-16-e70784-s003.xlsx-Table_s4-Unnamed_1
Genes (18): CCL5, CXCR6, CXCL9, HLA-DRB1, PSMB10, CD27, IDO1, CMKLR1, CD274, TIGIT, HLA-E, STAT1, NKG7, CD8A, PDCD1LG2, HLA-DQA1, LAG3, CD276

Column: CTM2-16-e70784-s003.xlsx-Table_s6-Supplementary_Table_S6_Transcriptome_sequencing_results_of_AGS-NC_and_AGS_CDO1-OE_groups
Genes (497): STK31, SLC43A1, AKAP12, IGF2BP1, CD83, ALOX15B, TMEM150C, LYZ, GLI2, RASA3, CPAMD8, LILRB3, SPRR1A, EXD1, HOXD11, CMPK2, PCDHB7, CLU, TBC1D3, SLC22A11, RSAD2, C1orf216, SULT1E1, GPR183, WNT11, MUC19, AIF1L, SYT12, ARRDC3, SLC23A1, IL18R1, INHBC, C3AR1, TMEM40, PTPN7, TSC22D3, OAS2, SLC4A4, CSRP3, KIAA0319, ESPN, GPR156, MAG, HOXA3, C5orf46, FAM246C, EFNB3, TCERG1L, PDGFRB, HHLA2, FGF19, BGN, INSIG1, HEPH, TLDC2, SYCP3, ZNF114, CA9, AKAP14, MINAR1, SYNE3, ANKRD24, KCNK10, PTPRC, FAM185A, TNFSF10, EBI3, BST2, MYH8, SHH, CDNF, PECAM1, KLRC3, NEU4, RHBDL1, NME9, STARD8, SCN9A, ASS1, IFFO1, SLC5A1, PDE2A, BANF2, MMP21, ECM2, DUSP21, FAM153A, STRA6, POU2AF3, CFAP46, PPM1L, HSPB7, SH3PXD2A, GJC2, C19orf38, CATIP, GALNT16, EXOC3L4, CYP2C8, TIMP2, NXPE1, SPATA12, DNAH8, LGALS7, FGF13, TLR3, METTL27, CALB1, DCST2, PTGS1, MYH15, ABCA10, ACE, HOXC10, HIGD1B, LGR6, MATK, CST2, PPM1M, GREB1L, CEACAM18, RADX, CACUL1, ALPI, KLRC2, CD70, BDH1, ROBO1, GNRHR, TRIM72, DDIT4, ADCY4, GLI1, ZNF679, OR8S1, DUSP9, CALML6, SAMD9L, S1PR3, SLC9B1, SPAG8, LYPD1, XRCC4, ACVRL1, COL8A2, NAT2, NRROS, IFI44, IFI44L, TAS2R5, TMIE, NCKAP5, C11orf42, TENT5C, IL24, NTSR1, CASKIN1, CST4, PLCB2, TAFA5, SIGLEC12, TNFRSF14, P2RX1, PERM1, PDE6B, TMEM156, CARMIL2, UBD, ANGPTL4, IGSF23, KIAA1549L, FOXN1, PGC, KIF26B, SLC6A20, TRAPPC3L, BTBD19, PRR19, ARMC12, PKP1, KRT6B, IL33, COX6A1, GCNT4, TKTL1, AHSG, LRP1B, PIGR, KLRK1, MFAP5, CERS4, HHIP, CA3, LPAR6, SLCO1B3, SMTNL2, PTPRH, SLC5A4, SCNN1D, ALOX12B, UPK3A, NRAP, IFI35, INHBE, PEAR1, DNAJB13, MYOM1, MYO1F, CAPN13, RBPJL, HSPA6, PLXND1, KRT7, ALOX15, SLC38A8, ATG9B, CDON, C11orf21, SLC6A8, SPANXC, DHCR24, SLC25A52, ABCG1, LCN2, HRG, LRRC25, SCIN, PIK3CG, ANXA2R, SPRR2F, ITIH6, KCNIP4, TRPC1, S100P, PRPH, ITPRID1, ALPP, MPIG6B, BCAS1, MYO7B, DRD4, BHLHE23, GBP1, DMRTA1, GPR82, HEYL, H1-6, MOGAT3, SLC47A2, RTEL1, GPCPD1, STC2, TTBK1, SRMS, PLPP7, SERPINE1, PLAC1, THBS1, HLA-DMB, KIRREL1, DPP10, MYH4, GPSM1, TMEM82, CLSTN2, SPRR2D, UBXN10, DYNC1I1, ADGRA2, KCND3, MARCHF4, SLC22A31, HS3ST2, ADM, GALNT5, C6orf52, MYO1G, KIAA1755, SPP1, MYLK2, TLR1, AXL, NLRP12, PANX2, SCN4A, ATP1A2, RINL, CD79B, GPC6, TRIML2, CCR4, BTG4, ACSBG1, DNAI1, GDPD2, PRODH, AQP7, BIN2, ADTRP, LGALS9C, SLC6A19, FLNC, FAM43A, CD52, SHPRH, ALPG, RASGRP2, LIM2, ENPP1, IL16, PRSS35, ATP10D, SPON2, GPA33, TGM4, KIF1A, SPRR3, RHOJ, KCNJ5, SDK1, SLC10A6, ANO4, ASB12, KLHDC7B, TNFRSF9, BMP7, HAP1, ABAT, NKX2-5, ZPBP2, C6orf15, RIMBP2, CLIC5, DEPTOR, PCK2, TMEM50B, AMPD3, IGFN1, LCN12, RPS6KA5, MDGA1, IFI27, FAM78A, PDCD1, PDIA2, SLC15A3, SKOR1, CHRNA4, AGMAT, MAGEC2, NOS2, MATN4, INSYN2A, FUT3, PRF1, DES, EEF1A2, ALOXE3, RASA4B, CELF3, TPM2, IHH, UNC93A, REM1, KRT14, SNCG, LGALS7B, PLEKHS1, PNPLA1, XAF1, CACNA1I, PTGES, PER1, NPFFR1, KLHDC8B, MUC5B, LYPD2, OAS1, IP6K3, SSC4D, PHYHIP, PCMTD2, SPATA46, LRGUK, MUC3A, RASIP1, KSR1, CDO1, DACH1, DBP, NR1D1, SPX, CSDC2, TSPAN32, ALDH1A1, MYH13, TFAP2C, ANKRD37, DNAJC12, CHGB, RGMA, UPP1, NHSL2, LGALS4, RAC2, S1PR5, ODAD1, SLAMF6, MYPN, INSRR, SH3RF3, TINCR, BATF2, PLCXD2, DUSP6, MBOAT4, GJB4, CYP1A1, SPNS3, YPEL4, IFIT1B, SERPINF2, CACNA2D4, PADI2, GARIN4, DPYSL3, NCK1, SPTA1, SCGB2B2, GARIN1A, RTN4RL1, QPRT, CCDC33, ATP8B2, GOLGA7B, HPCAL4, MSMB, CNTNAP4, CCDC187, IGFBP5, AKNA, MMRN2, ITGAX, MX2, NOX1, FAM9B, NLRP6, FGF21, UBA7, ACVR1C, NEURL1B, CALHM4, SLC31A2, PIP5KL1, RNF222, HECW2, HGFAC, DPEP1, MAT1A, UCK2, RIPOR3, ST6GALNAC3, GGT5, HS6ST3, ASAH2, ST6GALNAC5, PNMA8B, MMP13, CHN1, HAAO, SPARC, NLRC3, SMC1B, CLCNKB, RXRG, HMCN2, HS3ST6, RASGEF1A, GBP6, BAIAP2L2, ANGPT2, IL7, SLC6A12, HKDC1, TMEM253, FAM151A, CNDP1, FMNL1, LBP, TIMP3, GPR179, ADAMTS17, SYT14, ETV7, TFPI, CD24, KIF26A

Column: CTM2-16-e70784-s003.xlsx-Table_s7-Unnamed_1
Genes (168): GHR, C7, PRELP, HSPB6, SLIT3, SYNC, NPAS3, TXLNB, MSRB3, PDE1A, SRPX, FOXP2, ARHGEF25, HTR2A, MPDZ, INSYN1, CLIP3, OMD, ZNF454, ZDHHC15, DPYSL3, RNF180, METTL24, FGF14, LRRC4C, PODN, PLP1, LRCH2, PCDH9, ZCCHC24, PDLIM3, PDZD4, ABI3BP, KCNT2, LHFPL6, PEG3, CNKSR2, GDF10, SCN7A, IGF1, PDZRN4, ADAMTSL3, PYGM, HAND2, FGF7, NDN, PLPP7, CHRDL1, FHL1, FXYD6, MFAP4, AOX1, MAP6, CCDC80, TCEAL7, CILP, VSTM4, RERG, STON1, PABPC5, ADAM33, OGN, AR, DDR2, SSC5D, SCRG1, LMO3, TMEM35A, MEOX2, AOC3, SVEP1, CYP1B1, SYNPO2, JAM2, ANGPTL7, RNF150, IRAG1, PGM5, BNC2, DZIP1, NXPH3, MFAP5, INMT, RGMA, SPARCL1, LIMS2, ADGRB3, CNRIP1, C14orf132, FBLN5, ECRG4, FAM180A, NUDT10, RSPO1, CNTN1, BHMT2, JAM3, BCHE, PGR, PTGER3, ARHGAP20, DCN, ZFPM2, MGP, HSPB7, FBLN1, CDO1, PLN, ABCC9, GPRASP1, GNAO1, C8orf88, RUNX1T1, PRKD1, CRYAB, NTRK3, KCNB1, LRFN5, FLRT2, RSPO3, CASQ2, GDF6, RBMS3, THBS1, DCLK1, SFRP1, KCNMA1, RECK, BOC, ATP1B2, THBS4, NAP1L3, DACT3, ABCA9, PTGIS, ACTA2, PKNOX2, ADCYAP1R1, ZNF135, COL14A1, ABCA6, VIPR2, LMOD1, EFEMP1, GYPC, ANK2, SLIT2, GSTM5, OLFML1, NEGR1, CYBRD1, CADM3, ADCY2, ATP1A2, SCN2B, ANGPTL1, CPE, MYL9, NOVA1, CPXM2, FBXL7, MYLK, MAPK10, ZNF423, C1QTNF2, ENOX1, TAGLN, TMEM47
